Source: Rummagene, which extracts columns of genes from supplementary tables. Genes are given as human symbols even where the study used another organism, and not in the table's order.

Genes (104): AADACL3, AQR, ARID1A, ARPP21, ATR, BCLAF1, BRCA1, BRD1, BRD3, C3orf70, CCDC15, CCDC30, CCDC6, CCDC9B, CCSER1, CDC50A, CDC73, CDCA8, CDKN2A, CEL, CELSR3, CHD8, CIMIP2A, CMTR2, COPS3, CSNK1A1, DDX5, DMWD, EIF4A3, ELF3, EXOSC9, FHIT, GPS1, GSE1, GTF3C4, HAUS3, HAUS8, HDAC10, HDAC2, IKZF2, INCENP, ING5, INTS1, INTS12, INTS2, IPO7, KEL, MACROD2, MAEA, MANEA, MGA, MPHOSPH8, MRPL36, MRPL4, NKAP, PCBP1, PHF5A, PHRF1, PIGK, PLEKHM3, PNISR, PPP1R21, PPP2R2A, PRDM1, PRDM13, PRMT5, PRPF38B, PSMA1, PSMA4, PSMC4, PSMD12, RAD21, RAD51B, RBBP8, RBFOX1, RBM27, RBM46, RC3H2, RNF8, RPL26L1, RTF1, SETD3, SF3B3, SIRT3, SLC9D1, SMU1, SNRPA1, SNRPF, TDRD9, THUMPD3, TMCO2, TMEM101, TRIM33, WDR33, WWOX, ZMYM4, ZMYND11, ZMYND15, ZNF132, ZNF142, ZNF319, ZNF471, ZNF620, ZNF750
Column: mmc2.xlsx-Sheet1-Gene; mmc3.xlsx-Sheet1-Gene
Caption: al., 2012, Zack et al., 2013, using three individual siRNAs against each target gene (**Table S1**)  Table S1. List of All Genes Covered by the Custom-Designed siRNA Library Used for the Original Screen, Related to Figure 1

Genes (20): ATR, BRD1, BRD3, CCSER1, CHD8, COPS3, DDX5, ELF3, GPS1, HDAC2, ING5, INTS1, INTS2, PRMT5, RNF8, RTF1, WDR33, ZMYND11, ZMYND15, ZNF132
Column: mmc6.xlsx-Sheet1-Gene; mmc4.xlsx-Sheet1-Gene; mmc5.xlsx-Sheet1-Gene
Caption: See also Figure S1 and Tables S1, S2, S3, S4, and **S5**  Table S5. Results of the Fourth siRNA Screen Measuring 53BP1 Nuclear Body Formation in G1 Cells upon Aphidicolin Exposure, Related to Figure 1

Genes (286): ABHD16B, ACTA1, ACTB, ACTL10, AGBL5, AGRN, AKT1S1, AMH, ANKLE2, ANKRD10, APOE, ARHGAP45, ARL6IP1, ARMCX1, ASGR1, ATAD3B, ATP5MF-PTCD1, ATP6V1F, BAIAP3, BCAN, BCL2L12, BNIP2, BRI3, C12orf57, C1orf52, C22orf39, C7orf25, CALR, CBLL1, CBX4, CCDC74B, CCN2, CCNL1, CD68, CDK5R1, CDKN1A, CEACAM19, CEBPZOS, CEMP1, CEP68, CFAP141, CFL1, CHADL, CHCHD1, CHMP1B, CIMAP1B, CKS2, CLDN15, CLK1, CPNE1, CPTP, CRABP2, CSNK1D, CSRNP1, CST6, CST7, CSTF3, CTRL, CTTN, CTU2, CYCS, DAPK3, DAZAP2, DDX3X, DDX41, DDX5, DIDO1, DIMT1, DIPK1B, DND1, DRC5, DYNLT2B, DYRK2, EEF2, EFEMP2, EID3, EIF1, EIF4A1, EIF4A2, EIF4G2, EMG1, ENDOV, FBRS, FLNC, FOSB, FOXD4, FOXD4L1, FOXS1, FTL, FXR2, GADD45A, GALR3, GCAT, GCHFR, GDF11, GFER, GGCX, GLS, GPBAR1, GRIN2C, GRWD1, H2BC5, HAPSTR1, HCFC1R1, HDAC10, HEXIM1, HSD11B1L, HSD3B7, HSP90AB1, HSPA5, HSPA8, IL17C, ILF2, INO80E, IRF3, IRF9, ITGB1BP2, JMJD8, KDM5C, KLHL35, KLRC4, LAGE3, LINGO3, LOC100996598, LOC105375107, LOC107987269, LRRC71, LRRC75A, LRRN4CL, LRTOMT, LRWD1, LSMEM2, LTC4S, LTO1, LYL1, MAP1LC3B, MEPCE, METTL23, MMACHC, MRPL40, MT1E, MYH13, MYH7B, NAT14, NAXE, NFE2L3, NIT1, NOP56, NPC1, NR4A2, NUDT16L1, NUDT17, NUP58, NYAP1, OAZ1, ORAI2, ORAI3, OVOL3, PABPN1L, PANO1, PARD6A, PCP2, PEAK3, PGAM2, PHKG1, PHKG2, PILRA, PIP5KL1, PLIN4, PLK3, PLXNB2, PMM1, PMPCB, PNPLA2, POLD4, PPP1R12C, PPP1R13L, PPP1R15A, PPP1R35, PPP4C, PRR7, PSMB10, PSMB5, PTCD1, PTGDR2, PTMA, PYGM, RAB26, RAB34, RALGDS, RAVER1, RBM15B, RBM8A, RCOR2, RFC4, RHBDL1, RHOB, RMDN3, RNASEH2C, RNASEK, RNF225, RNF40, ROM1, RPEL1, RPL17-C18orf32, RPL22L1, RPL3, RPL31, RPLP0, RPLP2, RPS19, RPS19BP1, RPS20, RPS24, RPS29, RPS3, RUFY1, S100A13, SACK1E, SAMD4B, SCX, SEC16A, SELENOO, SERINC4, SH2D5, SIDT2, SLC10A1, SLC25A10, SLC35A2, SLC35B2, SLC5A10, SLC6A8, SNAPC5, SNX32, SOX15, SPATA31C2, SPATA31G1, SRSF2, SRSF3, SRSF5, SSU72, STX10, SUPT7L, SYTL1, TAF1D, TAF6, TAGLN, TAS1R3, TAS2R1, TBX6, TCF7, TFPI, THOC6, TMC6, TMEM150A, TMEM179B, TMEM240, TOR4A, TPI1, TPSG1, TRIM13, TRPT1, TSPAN4, TTC19, TTC36, TTC9B, TUBB3, TUBB4B, UBE2I, UBE2S, VCPKMT, VN1R2, WBP2, WDR62, WDR97, WNK4, YJEFN3, ZAR1, ZBED6, ZC3H12A, ZFAND5, ZFP36, ZFTRAF1, ZNF34, ZNF703, ZNF75A
Column: mmc8.xlsx-Sheet1-Gene_Cluster_1
Caption: were characterized by a pronounced broadening of the termination zone (Figures 5C and S5E; **Table S7**)  Table S7. All Genes in the Five Gene Clusters, Related to Figure 5

Genes (404): ACADVL, ACRV1, ADAMTS1, ADGRE5, ADM5, ADRM1, AKAP8, ALX3, AMIGO3, AMN, ANKRD49, ANKRD9, AOC2, AP5B1, ARF1, ARFIP2, ARHGEF39, ARID5A, ARL5B, ASB16, ASB8, ASPDH, ATF4, ATG12, B4GALNT1, BAG5, BAX, BCL9L, BIN3, BIRC5, BOK, BUD31, C17orf107, C1QL4, C1orf122, C20orf204, C22orf23, CA14, CACTIN, CAMK2N2, CAND2, CANX, CAPS, CBX3, CC2D1B, CCAR2, CCDC89, CCER2, CCN1, CCND1, CCNG2, CCT5, CD302, CD37, CDK20, CDV3, CENPN, CHD4, CHERP, CHMP1A, CHMP2A, CHPF, CHRNB2, CITED2, CLCF1, CLIC3, COMMD4, COPE, COQ8B, COX19, COX6B2, COXFA4L2, CSDE1, CSF3, CTDSP2, CTSH, CUL4A, CXCR3, DALRD3, DCAF8L2, DCTN2, DEPDC1, DERL2, DMPK, DNASE1L1, DOT1L, E2F1, ECSIT, EEF1A1, EEF1A2, EGR1, EIF4B, EIF4G1, EIF5, EIF5A, EME1, ENDOG, ENY2, EPHA1, EPHA2, ERCC1, ERF, ESRRA, ETFRF1, EVA1B, EWSR1, FAM111A, FAM131A, FAM174C, FAM53C, FASN, FASTK, FHOD1, FNBP4, FOS, FOSL1, FSCN2, FSTL3, FTH1, GAPDH, GAS6, GEM, GOLGA2, GPS2, GPSM1, GPX3, H2AZ1, H3-3B, HAGHL, HCFC1, HGS, HIC2, HIGD1B, HNRNPA1, HNRNPDL, HNRNPH2, HNRNPM, HOXB9, HPS4, HSCB, HSPA13, HSPB1, IDS, IFITM5, IL18, IMPDH2, ING5, INTS11, IP6K2, IRF2BP1, IRGQ, IVNS1ABP, IZUMO4, JAGN1, JUN, KAT5, KAZALD1, KCMF1, KCNJ14, KDELR2, KHSRP, KIF18B, KIF23, KLC2, KLF2, KLF3, KLHDC9, KRT80, LARGE2, LDHA, LDHD, LGALS1, LGALS8, LIMD2, LIPT2, LONP1, LOXL4, LRFN4, LRRC59, LSR, LTB4R, LYRM2, LZTS3, M6PR, MAFF, MAFG, MAGEB17, MAP2K3, MAP2K7, MAPK1IP1L, MAPK6, MARCKSL1, MAZ, MC1R, MCAM, MCM7, MDM2, MIDN, MIF4GD, MNMIP1, MPG, MRGBP, MSANTD3, MTCH1, MTFR2, MTSS2, MZF1, NAIF1, NAMPT, NANOS3, NCAPH2, NCBP2, NCOA5, NDOR1, NDUFA11, NDUFS8, NEIL1, NKPD1, NME3, NR1H2, NR4A1, NRAS, NRN1L, NUDT15, NUDT8, ORM2, OSER1, P2RY11, PABPC4, PANK2, PCNX3, PCYOX1, PDGFA, PER1, PER2, PEX12, PHB2, PHOX2A, PIGG, PIP4P1, PIP5K1A, PKM, PLD4, PLEKHJ1, PLPPR3, PMEPA1, PNRC1, POGK, POLE3, PPAN-P2RY11, PPIB, PPIF, PPRC1, PQBP1, PRAF2, PRELID1, PRICKLE3, PSMC6, PSMD12, PTGER1, PTPRCAP, PURB, RABGGTB, RABL6, RAD23A, RANGAP1, RANGRF, RAPGEFL1, RASL10B, RAX2, RBM3, RBM48, RCC2, RDH5, RECQL4, RELA, REXO1, RFX1, RHOF, RMI2, RNF139, RNMT, RNPS1, RPL10, RPL13, RPL13A, RPL17, RPL19, RPL23A, RPL26, RPL27A, RPL28, RPL36A-HNRNPH2, RPL4, RPL7L1, RPS11, RPS2, RPS23, RRP7A, RTL6, RUSC1, SACK1G, SCAMP4, SECISBP2, SEMA4C, SERHL2, SETD1A, SF3B3, SGSM3, SHC1, SIGLEC16, SLC25A1, SLC25A3, SLC2A3, SLC2A4RG, SLC38A2, SLC5A2, SMC4, SMLR1, SMPD4, SMU1, SNIP1, SOCS4, SPATA2, SPRED3, SPSB3, SPTAN1, SRCAP, SRPK3, SRRM2, SRRM5, SRSF10, SRSF6, SRSF7, STK16, STMN1, STX1A, STX5, SUN1, SURF2, SURF4, SYVN1, TACC3, TADA3, TARDBP, TATDN1, TCP1, TFE3, THUMPD1, TLCD1, TLR6, TLX3, TM7SF2, TMED6, TMEM185B, TMEM200B, TMEM250, TMSB4X, TMUB2, TONSL, TP53INP2, TPRKB, TRA2A, TREH, TRIAP1, TRMT5, TSPAN31, TSSC4, TSSK2, TTPAL, TTYH3, TUBA1B, TUBA3C, TUBA4A, TUBB1, U2AF2, UBTF, UCK1, ULK1, UQCC3, USP22, UXT, VEZF1, VGF, VPS9D1, VTN, WDR24, WDR83OS, WDR90, WFIKKN1, WTIP, YBX1, ZACN, ZCCHC3, ZDHHC16, ZFP36L2, ZNF274, ZNF296, ZNF497, ZNF614, ZNF628, ZNF655, ZNF768, ZNF79
Column: mmc8.xlsx-Sheet1-Gene_Cluster_2
Caption: were characterized by a pronounced broadening of the termination zone (Figures 5C and S5E; **Table S7**)  Table S7. All Genes in the Five Gene Clusters, Related to Figure 5

Genes (504): ABL2, ACP4, ACTL6A, ACTMAP, ACTN4, ADNP, AIMP2, ALDH3B1, AMOTL2, ANXA1, ANXA2, ANXA5, AP5Z1, APC2, APEX1, API5, ARFGAP1, ARHGDIA, ARL6IP4, ARPC4-TTLL3, ARRDC1, ARRDC3, ASB6, ASPSCR1, ASXL1, ATF3, ATP1B1, ATP2A1, ATP6V1D, AUP1, B3GNT8, B4GALT2, BAIAP2, BBLN, BCAR1, BEST4, BET1L, BHLHE40, BHLHE41, BRICD5, BSG, C11orf58, C11orf68, C19orf25, C1orf35, C20orf144, C6orf62, CABLES2, CALML4, CBX5, CCDC107, CCDC17, CCNB1, CCNI, CCNK, CCT2, CCT4, CDC20, CDC42EP1, CDC42SE1, CDCA3, CDK16, CDK4, CDT1, CEBPG, CENATAC, CENPB, CENPM, CFAP410, CHRAC1, CHTF8, CHTOP, CIAO1, CIRBP, CKAP2L, CKB, CLDND2, CLK3, CLTC, CNIH2, CNOT7, COG1, COG8, COMTD1, COPS3, COPS6, CORT, COX7A2L, CPA4, CPSF4, CPSF7, CRIP1, CS, CSNK1E, CSTF2T, CTDSP1, CTSZ, CYB561, CYC1, DBP, DDX11, DDX21, DELE1, DGAT1, DGCR8, DHX30, DHX38, DIABLO, DMWD, DNAJB12, DNAJB2, DPH1, DRAP1, DTYMK, DUSP3, DYRK1B, E2F6, ECT2, EIF2S3, EIF3D, EIF4EBP3, EIF4H, ELOVL1, EMC9, ENTR1, ETF1, EXOSC9, EZR, F2, FADD, FAM111B, FAM89B, FASTKD4, FBLIM1, FBXO5, FBXW5, FICD, FIZ1, FKBP2, FLII, FNDC8, FOSL2, FOXM1, FSCN1, FXR1, GADD45GIP1, GAS2L1, GGN, GIGYF1, GLA, GLI4, GNB2, GPC1, GRHPR, GZF1, H1-10, H2AX, HACL2, HDAC5, HES1, HMBS, HMG20B, HMGA1, HMGCS1, HNRNPA3, HNRNPF, HNRNPL, HNRNPUL1, HOXB2, HSP90B1, HSPA9, HYLS1, HYPK, IBA57, IER2, IFI35, IFT20, IGBP1, IGFLR1, IL4I1, ILF3, INAFM1, INCENP, ING1, INHBA, IPO7, ISYNA1, JMJD4, JOSD1, KATNB1, KBTBD2, KCNH3, KDM6B, KHDC4, KIF2C, KLB, KLF10, KLF11, KLF6, KLHL9, LAT2, LBX2, LCAT, LDHB, LDLR, LEO1, LEPROT, LGALS2, LRRC14, LSM14B, LSM7, LTAP1, LUC7L3, LZTR1, MAGEA12, MAGEA4, MAGEB2, MAGEF1, MANEAL, MASTL, MBD3, MCM2, MCM4, MED15, MED25, MED7, MEF2D, METTL3, MFSD12, MGME1, MICALL2, MIDEAS, MIER2, MIS12, MKI67, MLF1, MMP21, MMRN2, MORF4L2, MOV10, MRNIP, MRPL20, MRPS16, MRPS21, MTRF1L, MYADM, MYBL2, MYDGF, MYG1, NAA50, NACA, NASP, NCAPD2, NCAPG2, NCOA4, NDC80, NDUFA7, NDUFB4, NELFA, NME1-NME2, NME2, NMT1, NONO, NOP14, NOXA1, NPLOC4, NQO1, NR1D1, NR1D2, NRDE2, NSUN2, NUDT18, NUFIP2, NUP50, NUP62, ODC1, OGA, ORC6, OSGIN2, OTUB1, OVCA2, PAQR6, PCBP1, PCF11, PCYT2, PDCD2, PDF, PER3, PEX11G, PGAM1, PGP, PI4K2A, PIM1, PIM3, PITPNM1, PKMYT1, PLEC, PLEKHG6, PMM2, PNMA6A, POFUT2, POLD1, POLDIP3, POLR1G, POLR2E, POLR3C, PPP1R14B, PRADC1, PRC1, PRMT1, PRPF38B, PRR22, PSMA7, PSMB4, PSMD3, PSMD7, PSME1, PTBP1, PTGES3, PTHLH, PTOV1, PUS1, QRICH2, R3HCC1, RAB35, RAB5IF, RAD21, RAN, RANBP1, RASL10A, RBBP4, RBM12, RBM39, RBM4, RBMXL1, RBX1, RCCD1, RCN1, RIC8A, RND3, RNF123, RNF126, RNF167, RNF26, RNF44, ROMO1, RPL18, RPL30, RPL35, RPL36A, RPL36AL, RPL38, RPP38, RPS10, RPS6KB2, RPSA, RPUSD3, RRM2, RRP36, RSL1D1, RSPH9, RSRC2, SAP30BP, SARS2, SART1, SBF1, SCAF4, SCO2, SDCBP, SDF2, SEC61A1, SERPINE1, SF3A2, SFT2D3, SHARPIN, SIN3A, SIRT1, SKA2, SKIL, SLC20A1, SLC23A1, SLC25A5, SLC2A6, SLC36A4, SLC39A13, SLC75A1, SLC7A5, SLFNL1, SLIRP, SMC1A, SMG9, SMIM29, SMIM7, SNAPC1, SNF8, SNN, SNRNP70, SNRPA, SNW1, SNX5, SOX12, SPRN, SQSTM1, SREBF1, SREK1, SRSF1, SRXN1, SSNA1, SUMO3, SUN2, SUPT16H, SUV39H1, SYDE1, SYNCRIP, SYT5, TAF7, TAF9B, TBC1D17, TCF25, TGFB2, THAP5, THBS3, THG1L, THRAP3, TIAL1, TIMM17A, TLCD3A, TM4SF1, TMA7, TMBIM6, TMED1, TMED5, TMEM126A, TMEM129, TMEM69, TMEM81, TMEM87A, TNPO2, TOMM40, TOMM70, TP53I3, TPT1, TRA2B, TREX1, TREX2, TRIM41, TRIM45, TRIM59, TRIO, TRMT1, TRMT112, TSSK3, TTLL3, TUBB6, TUG1, TXLNA, TXNDC17, UBALD1, UBALD2, UBFD1, UBXN6, UNG, UPP1, UQCC6, USP11, USP16, USP36, VAMP3, VCP, VIM, WBP4, WDR38, WDR43, WDR45B, WDR6, WEE1, XPO1, XRCC3, XRCC6, XYLT2, YIF1B, YME1L1, YWHAH, ZBED11, ZFP36L1, ZNF140, ZNF16, ZNF20, ZNF22, ZNF24, ZNF276, ZNF3, ZNF302, ZNF367, ZNF426, ZNF513, ZNF646, ZNF653, ZNF687, ZNF771, ZNF787, ZNF791, ZNF865, ZNFX1
Column: mmc8.xlsx-Sheet1-Gene_Cluster_3
Caption: were characterized by a pronounced broadening of the termination zone (Figures 5C and S5E; **Table S7**)  Table S7. All Genes in the Five Gene Clusters, Related to Figure 5

Genes (530): AAMP, ACBD4, ACP2, ACTL7A, ADAMTSL4, ADAT3, ADIRF, ADNP2, AEN, AJM1, ALDOA, ANGPTL8, ANKRD1, ANKRD23, AP1G2, APOBEC3B, ARF3, ARL4A, ARMC7, ARPC1B, ASF1A, ASTE1, ATXN1L, ATXN7L3, AXL, B3GNT4, BACH1, BAP1, BARHL1, BBC3, BBIP1, BCL10, BICDL2, BLZF1, BMI1, BRD3OS, BRIX1, BTBD18, BTBD19, BTG3, BZW1, C1QL3, C1orf216, C1orf56, C2orf68, C3orf62, C6orf120, CAPN12, CAPNS1, CARD9, CARHSP1, CCDC157, CCDC167, CCDC80, CCDC97, CCNG1, CD160, CD2BP2, CD320, CD55, CD74, CDC45, CDKN2D, CENPA, CENPF, CENPQ, CERS2, CFAP119, CFAP73, CHRNA10, CHRNG, CIC, CIMIP2A, CIMIP2B, CKS1B, CLDN5, CLDN7, CLEC11A, CNP, COA5, COL12A1, COMMD3-BMI1, COMMD5, COQ10A, CORO1A, COX7A1, COX8A, CREB3, CRLF3, CSE1L, CSKMT, CSNK1A1, CST3, CSTB, CTBP1, CTNS, CTSB, CTXN1, CUL7, CYP2W1, DARS2, DAZAP1, DBN1, DCAF16, DCAF8, DCDC2B, DDIT3, DDX39A, DDX42, DDX49, DDX51, DEFB127, DHRS7, DNAAF2, DNAAF8, DNAJA1, DNAJB5, DNAJC14, DNAJC2, DNALI1, DNASE1L2, DNLZ, DNMT1, DNPH1, DONSON, DPM1, DPP7, DUSP1, DUSP5, DYNC2I2, DYNLT1, DYNLT4, E4F1, ECI1, EDF1, EIF3A, EIF3B, EIF3I, EIF3J, EIF3L, ELK3, ELK4, ELL3, EMC3, EMILIN3, ENO3, ENOSF1, EPHX3, FANCI, FAU, FBXL8, FBXO44, FGF22, FITM1, FKBP11, FLNA, FOXA1, FTSJ3, FUS, FUZ, GABARAPL2, GALE, GART, GGA3, GHRL, GINS4, GLT8D1, GMPPB, GMPR2, GNB3, GNG5, GNL2, GNL3, GNL3L, GNPDA1, GNPTG, GNRH2, GORASP1, GPR101, GPR75, GPS1, GPT, GPX4, GRIN3B, GRK6, GRPR, GRSF1, GTF3C4, GTPBP1, HAGH, HDAC7, HERPUD1, HIF1AN, HMGB3, HMGXB4, HNRNPA2B1, HNRNPAB, HNRNPC, HNRNPH3, HNRNPK, HNRNPR, HNRNPU, HP1BP3, HPDL, HROB, HSPB8, HSPD1, HUS1, IDH3B, IDI2, IDNK, IFFO1, IL18BP, IMP4, INTS1, IPO4, IRAK1, IRF5, JPT1, JRK, JUND, KANK3, KAT8, KBTBD4, KHDRBS1, KHNYN, KIF7, KLF16, KLHDC2, KLHL21, KPNA2, LAMTOR1, LBHD1, LCE6A, LIG1, LIG3, LIME1, LMNB2, LPCAT3, LRCH4, LRCOL1, LRRC24, LRRC41, LY6K, LYPLA2, MAFK, MAGEA1, MAGEA6, MAMDC4, MAN2C1, MANF, MAP3K12, MAT2A, MBD6, MCL1, MCM5, MCM8, MCRIP2, MED16, MFGE8, MICALL1, MICOS13, MIEF2, MIEN1, MIS18BP1, MLH1, MLX, MOGS, MON1B, MPLKIP, MPND, MRPL12, MRPL2, MRPL24, MRPL49, MRPS12, MSL1, MST1, MTERF2, MTX1, MXD3, MYEF2, MYL12A, MYL6, MYL6B, NAA20, NABP1, NABP2, NANOS1, NCAPG, NCAPH, NDUFB10, NDUFS5, NEXN, NFE2L2, NFKB2, NFKBIB, NHP2, NIF3L1, NMB, NOL3, NOP58, NOXO1, NPM1, NUCKS1, NUCLEOLIN, NUDT13, OAZ2, OCIAD1, OPN1SW, PABPC1, PAF1, PAFAH1B3, PCBP2, PCDHB4, PCNX4, PDAP1, PDCD5, PDIA3, PGAM5, PHPT1, PHYKPL, PIAS4, PIEZO1, PIK3IP1, PINK1, PLAC8L1, PLD6, PLK5, PMPCA, POLR2I, POLR3H, POMT1, POP5, POP7, PPP1CA, PPP1R15B, PPP1R27, PROCA1, PRSS57, PRSS8, PSD, PSMA3, PSMB1, PSMC1, PSMC3, PSMC5, PTPN23, PTTG1, PUSL1, PVR, QRFP, RAB1B, RAB34, RAD9A, RBM14, RBM14-RBM4, RBM4B, RBM5, RBMX, RCC1, RCE1, REC8, RELB, RHBDD3, RLIM, RMC1, RMP64, RPE65, RPF1, RPL10A, RPL11, RPL12, RPL15, RPL18A, RPL24, RPL34, RPL35A, RPL37, RPL39, RPL7, RPL8, RPLP1, RPS12, RPS13, RPS15, RPS16, RPS27, RPS3A, RPS5, RPS6, RRM2, RRP12, SAP18, SEC13, SELENOM, SEMA3B, SETD6, SETD9, SF3B6, SFPQ, SFR1, SFT2D1, SFTPB, SH2B3, SH3BGRL3, SH3GL1, SH3GLB2, SHISA8, SLC12A4, SLC16A4, SLC25A22, SLC25A35, SLC33A2, SLC39A5, SLC48A1, SLC49A3, SMARCC2, SMARCD2, SMCR8, SMNDC1, SNAPC2, SNAPIN, SNORC, SNRNP25, SNRPB, SNX22, SON, SP2, SPAG7, SPOUT1, SPSB2, SRP14, SRPRA, SRR, SRRD, STAR, STK17A, STK25, STUB1, SURF1, SWSAP1, SYCE1L, SYNC, TARS1, TEAD3, TEFM, TEKT4, TEKTIP1, TFG, TGFBR3L, TIMM13, TIMM29, TIMM44, TIMM8B, TM4SF19, TMEM184A, TMEM208, TMEM223, TMEM234, TMEM243, TMEM259, TMEM43, TMEM86B, TMUB1, TNFRSF12A, TNFRSF13C, TOP2A, TOR3A, TPPP, TRAPPC14, TRAPPC5, TRIM28, TRIM52, TRIM56, TRNT1, TROAP, TSLIG2, TSSK6, TUBB2A, TUFM, TYW2, UBA1, UBC, UBE2C, UBE2J2, UBE2M, UBXN1, UCKL1, UCP3, UNK, UNKL, UQCC5, VPS4A, VPS51, WBP11, WDR1, WDR76, WDR83, XBP1, XPC, YARS2, YBX2, YIPF2, YPEL5, ZBTB48, ZBTB7A, ZC3H11A, ZDHHC11, ZDHHC24, ZFTA, ZKSCAN4, ZNF12, ZNF189, ZNF219, ZNF263, ZNF432, ZNF544, ZNF575, ZNF580, ZNF581, ZNF620, ZNF669, ZNF696, ZNF7, ZNF706, ZNHIT2, ZP1, ZSCAN31, ZSWIM8
Column: mmc8.xlsx-Sheet1-Gene_Cluster_4
Caption: were characterized by a pronounced broadening of the termination zone (Figures 5C and S5E; **Table S7**)  Table S7. All Genes in the Five Gene Clusters, Related to Figure 5

Genes (412): ABHD14A-ACY1, ACO2, ACTR1B, ACY1, AEBP1, AMDHD2, AMIGO2, ANKRD28, ANLN, ANP32B, ANTKMT, AP2S1, APEH, APRT, AQP11, ARF4, ARFGAP2, ARFRP1, ARPC4, ASPHD2, ATAD2, ATP5MC2, ATP5MF, ATXN2L, AURKB, AVPI1, AZIN1, BCLAF1, BCS1L, BGLAP, BRAT1, BRD9, BRF2, BSDC1, C17orf58, C21orf58, C8orf82, CALM2, CAPN2, CAV1, CCDC28B, CCDC71, CCDC78, CCDC9B, CCNA2, CCNB1IP1, CCT8, CD151, CD63, CDC6, CDCA4, CDK1, CDK10, CENPH, CENPO, CEP95, CHAC2, CHAF1A, CHAMP1, CHCHD2, CIBAR1, CIMAP1A, CLBA1, CLN5, CLUH, CNBP, CNTF, CORO1B, COX20, COX7C, CPSF1, CRACR2B, CREBZF, CRIM1, CRIP2, CYBC1, CYP27B1, CYTH2, DAGLB, DCAF15, DDB2, DDX17, DDX18, DEK, DHPS, DHRS2, DHX9, DMAC2, DMAP1, DNAJC19, DNAJC9, DUS1L, DUS3L, EEF1G, EFHD2, EGLN2, EIF2S2, EIF3G, EIF3K, EIF6, ELMO3, ELOB, EME2, EMP1, EMP3, ENO1, ERBIN, ERP29, ETAA1, ETV4, FADS1, FAM168B, FBXL15, FDPS, FEN1, FPGS, FUBP1, FUOM, FZR1, G3BP1, G6PC3, GABARAPL1, GALNS, GALR2, GATC, GATD1, GBA2, GEMIN4, GGA1, GPR3, GSTZ1, GTPBP2, GTPBP4, GUF1, H1-0, H2AZ2, H2BC12, H2BC21, H3C4, HAS1, HBP1, HDGF, HJURP, HMGB2, HMGN2, HNRNPD, HSF1, ID3, IMMT, INAFM2, IQCC, IQGAP3, IRF2BP2, ITGB7, JSRP1, JUNB, KARS1, KDELR3, KEAP1, KIF18A, KIF22, KNOP1, KPNA4, KPNB1, LAMTOR5, LFNG, LGALS3, LMNA, LMTK3, LRPPRC, LRR1, LTB4R2, MAGOHB, MARCHF7, MARCHF9, MATCAP1, MATR3, MCM3, MED19, MED31, METRN, METTL25B, MIER1, MMP24OS, MNT, MORF4L1, MRM3, MRPL16, MRPL38, MRTO4, MSANTD1, MSH6, MTHFD2, MYEOV, MYO1C, NAB2, NAP1L1, NDUFAF1, NDUFAF3, NEK6, NELFCD, NFE2L1, NIP7, NNMT, NOCT, NOL12, NOP53, NR4A3, NSA2, NT5C, NUDCD2, NUDT1, NUMA1, NUP54, NUSAP1, OGFOD2, P2RX2, PAICS, PAIP2, PALS1, PAQR4, PBXIP1, PCDH12, PCGF1, PCIF1, PDCD4, PDLIM7, PDXK, PEA15, PEX10, PEX16, PFKL, PFN1, PHF19, PHF5A, PILRB, PISD, PLAC9, PLP2, PLXNB3, PMF1, PMF1-BGLAP, PNKP, PNN, PNO1, PNRC2, POLD2, POLDIP2, POLE, POLG, POLM, POLR2A, POLR2L, PPAN, PPDPF, PPIA, PPM1M, PRAP1, PRDX2, PRKAB1, PRKRA, PROSER3, PRPF38A, PRSS53, PSMD6, PSMD8, PTK6, PTPRN, PTRH2, PUS3, QPCTL, QRICH1, RAB11B, RAB24, RAC1, RACK1, RAD1, RAD51AP1, RAD54L, RAPSN, RASD1, RBM12B, RBM15, RBM25, RELT, REPIN1, RER1, RFC2, RFC5, RFWD3, RHOC, RPL14, RPL21, RPL27, RPL29, RPL32, RPL36, RPL37A, RPL5, RPL7A, RPL9, RPS14, RPS21, RPS25, RPS27A, RPS8, RRAS, RTEL1, S100A10, SAP25, SARAF, SCAND1, SDR39U1, SENP2, SERBP1, SERINC1, SF1, SGSM2, SLC35F6, SLC35H1, SLC66A1, SMYD2, SNCG, SNRPD1, SNRPD2, SNRPE, SNRPG, SNX17, SOD1, SPACA6, SPATA2L, SPHK2, SRA1, SRP9, SRSF4, SRSF9, SSBP4, STX3, SUMO2, SYNGR2, TAGLN2, TALDO1, TARBP2, TAX1BP3, TBX10, TCIRG1, TEDC1, TELO2, TEX44, THAP7, THRA, THUMPD3, TIMM10, TIMM23, TK1, TLNRD1, TMEM138, TMEM18, TMEM91, TMPRSS9, TNFAIP1, TNFRSF10B, TNFRSF6B, TNIP2, TOMM22, TOMM6, TP53, TRAF4, TRMT2A, TRMT61A, TRPM2, TSC22D2, TXNRD1, TYMP, TYMS, UBE2T, UBE2Z, UHRF1, UQCC2, UQCRQ, USP1, VASP, WDR13, WDR18, WDR4, WSB2, WTAP, XAB2, XTBD1, YBEY, YBX3, YDJC, YIF1A, YPEL4, YWHAG, YWHAQ, YWHAZ, ZBTB5, ZDHHC12, ZFAND1, ZNF146, ZNF207, ZNF324, ZNF335, ZNF394, ZNF460, ZNF587, ZNF629, ZNF740, ZNF784, ZRANB2, ZYX
Column: mmc8.xlsx-Sheet1-Gene_Cluster_5
Caption: were characterized by a pronounced broadening of the termination zone (Figures 5C and S5E; **Table S7**)  Table S7. All Genes in the Five Gene Clusters, Related to Figure 5

Paper: PMC6395949
